Paper: PMC11565805 (part 4 of 4)
Gene lists read by software from the paper's tables and supplementary files (Rummagene). Names were converted to human gene symbols, whatever the organism studied; row order is not kept.

Column: media-3.xlsx-DLAM_gene_sets-Unnamed_49
Genes (1280): SAE1, COPRS, CPAP, PAK1, FAM111A, LBR, LSM2, HNRNPL, GAS2L3, DNM1L, TUBG1, MS4A6A, HNRNPH3, TPGS2, PCM1, HNRNPH1, SF1, SMG1, PABPN1, CFAP119, DDB2, RCC1, DMC1, BTBD6, CARHSP1, RRM2, MCM2, TACC3, VSIG10, MBD4, VIM, TROAP, TBCA, LDHA, PFDN1, ISYNA1, DNMT1, CENPC, MAD2L2, SLC16A1, DNAJC1, LYZ, ACTN4, TMEM14B, GGH, DHX58, SRRM2, H2AX, DCTPP1, GTF3A, TRAPPC1, ATP5IF1, TKT, OAS3, SELENOW, IMPDH2, GPR82, S100B, PPM1G, KPNA2, SVIP, POLD2, UBR7, SKA2, STT3B, ITGAE, EPB41, HPSE, EYA3, CEP15, LPAR6, TMEM109, IQGAP3, TAOK1, EED, MTA2, CEP128, RFC3, NDUFB11, PDPK1, EPM2AIP1, COX17, PA2G4, HCFC1R1, COX8A, OST4, SLC39A7, PLEKHO1, ANAPC5, GON7, RPL22L1, CDC25C, VTI1B, EFCAB11, MTHFD1, MRPS6, CISD2, COA6, BUB3, TRA2B, ARL17B, MOV10, MRPL17, KIF18B, TUBB2A, SAAL1, CEP152, XRRA1, CENPH, S100A8, MYO19, CRELD2, ARHGAP11A, GPSM2, SNRPG, PAQR4, SNX10, EEF1B2, CEP112, CDK5RAP3, DST, TMEM160, SAMD9L, SLC8A1, AP1G2, ZC3H18, MORN2, GEN1, SIGMAR1, OXR1, RBP7, NSMCE4A, BOLA2B, FAF1, SIGIRR, RNASEH2A, PABIR2, ALYREF, FAM161A, NDUFA3, MCM10, SPAG5, KHSRP, AIFM1, KNTC1, ANP32B, HNRNPUL1, NFX1, MT2A, PNKP, DPYD, EMP3, EXOSC3, GANAB, CAPG, SPATS2L, CSAD, POGZ, RAD9A, MVK, ERP29, SUZ12, DLGAP5, SRSF10, TIMM10, RPSA, SMUG1, GBP3, ARMH1, MIF, RFWD3, PPIA, ZNF32, MMAB, BAX, PCNA, HMMR, PHPT1, TCF19, MED31, CYTL1, BIRC5, HAUS8, PPIF, UPF2, TCIRG1, C12orf75, E2F3, HINT1, MXD3, KMT2E, ADAT1, JMJD1C, PARP6, RAD51AP1, MASTL, SNRPD3, CEP295, KCNJ3, GGNBP2, RDX, FARP1, ZDHHC6, NUDCD2, FAAP20, CDKN2A, RFC2, MZT1, CSE1L, PNN, MCM3, MARK2, TBC1D10B, SLC25A5, AP2S1, NUDT1, SMC3, RECQL4, CCNE2, CDCA4, A1BG, MRPL58, TAF11, CHD1, CLEC2B, LNPK, H3C10, ATOX1, ADAR, IFI44, BRCA1, DOCK4, ABR, MRPS34, NONO, SMC4, DNPH1, HDAC1, DNMT3B, MYO1F, NIN, RUMY2, PSMC3, SNX20, MTF2, H3C2, NDUFA6, DERA, NDC80, THAP7, CENPK, GUK1, CDT1, PARPBP, CDCA7, COX5B, SSRP1, MRPL37, SYMPK, WDHD1, TCEAL9, SPG7, CMC1, RBM23, HELLS, BABAM1, DERL3, TAOK2, PARP14, STAB1, PHIP, GALNT10, CENPT, DSN1, P2RX7, UHRF1, TMUB1, SCLT1, PSME2, SPC24, RBL1, GLRX5, ENO1, PLCG2, MTLN, UBE2E3, KIF20A, UBE2G2, TRIM22, WDR6, SANBR, IAH1, UQCRQ, GLO1, TOP2A, HACD3, NPM1, LYRM2, TMEM258, DBI, S100A9, ZFP36L2, HACL2, NUP155, SMC2, MZT2B, IPO9, RBBP8, ARF6, COTL1, TNFRSF10B, PYGB, SRSF1, WBP11, COX7B, NFATC2IP, ARGLU1, HAUS2, ATP5PO, NHLRC3, ACYP1, RTP4, MYL6, HDDC3, APOC1, ARL6IP6, CMC2, LIG1, CEP55, TMSB10, SMIM29, CGGBP1, C12orf43, AK2, ERH, RAB27A, RTF1, AKAP10, PDS5B, WSB2, LSM5, ATXN7, QSER1, GAPDH, PTMS, MICOS10, MKI67, PPDPF, CDK19, TMEM18, VBP1, RPS27L, EXOSC8, ZNF367, SNRPB, NEDD1, CLN8, TOP3A, H2AZ1, ARF3, FAM111B, FAM110A, PRPF19, TPX2, ATAD5, GCSH, SLC25A11, HAUS1, SLC20A1, WDFY2, CPSF7, ACTL6A, COX5A, PTS, CDK2AP2, PDCD5, POLA1, CALU, MBNL1, ATP5PF, MCM6, TSLIG3B, GATAD1, UBALD2, SRSF2, UQCC5, UQCC2, LMNB1, DNA2, SYNE2, HNRNPAB, TAGLN2, KNSTRN, CCDC167, BLM, PRIM1, POLE4, FXYD5, GLA, ISCA2, MUTYH, WEE1, UBAP2, HOOK2, PGM2L1, H1-3, SLC9A9, ACOT7, LSM3, TTF2, POLE, CENPA, SCRIB, ATP5PD, RAD51C, DONSON, TIPRL, AASDH, EZH2, PIDD1, CENPL, COX6C, UBE2N, LMO7, GUSB, ESCO2, MARCHF3, DCK, CHCHD1, DDX56, RAD51, HPS4, SUGP2, RNF213, SAMHD1, FABP5, ZNF724, NR2C2AP, BARD1, MYBL1, COPS9, PEDS1, ATP5MK, EIF4EBP1, MCUB, BCL7C, EIF5A, SLC1A4, UQCR10, PRIM2, MRPL18, SNRNP200, DNAJC8, KNL1, ATP1B3, GIMAP4, NKTR, MRPL51, SPATA33, BCO2, TNRC6C, ELMO1, MCMBP, SRP9, ARL6IP1, ANKRD10, MED4, SNRPD2, JADE1, CDCA2, GNAI2, GINS4, LSM4, ITGAV, BOLA3, IMPA2, NHP2, FADS1, PSMB9, NUSAP1, U2AF1, MSL1, SNRPD1, N4BP1, GAK, PRADC1, MPHOSPH9, CLSPN, CALM3, TCOF1, NMT1, SRRT, H2BC9, CARD16, RSRC2, PSMC3IP, ZNF791, CENPF, KIF1C, CCNA2, CDK1, ANKRD36, HIRIP3, CLK4, C3, ANAPC15, CNPY2, FN3KRP, NUF2, COA1, TMEM106C, ELMOD3, SLC2A4RG, HILPDA, RPAP3, TOMM5, FADS2, VRK1, IFI16, MAGOHB, RRM1, SLC25A37, SGO2, TUBGCP5, IQGAP1, ZBTB8A, H2AZ2, TMEM97, DOCK7, HJURP, PFDN6, FEN1, TMEM250, C19orf53, CENPQ, GMFG, VDAC3, AIDA, FKBP3, MND1, TRIP13, CNOT1, SPIDR, RMI2, CHEK2, SRSF3, RMDN1, PPIH, CHAF1A, ANP32E, MSH6, ZMAT1, GJC1, APOLD1, ZWILCH, PRKX, C1orf162, NSD3, TNFRSF11B, NIBAN1, CPSF2, GTF3C6, TRPC4AP, ZNF652, RPE, NUDT15, SLC1A5, PARK7, EXOG, RBM26, BANF1, CCNB2, HERC5, ZNF726, NMT2, UPF3A, GAMT, MCUR1, DPY30, MIS18BP1, RABGAP1L, CLASP1, CHD9, FOXP1, CTDNEP1, CDK2, PKN2, HPRT1, FNIP1, CHI3L1, POGLUT3, RPA1, E2F7, ACAT2, CIP2A, BRCA2, RBM17, POLR2J3, CDK11A, ELF2, GNG5, NUP50, PRXL2A, SMC5, NDUFB2, ATG16L2, ARL2, HMGB1, SNAPC5, DHX40, RNASE2, STMN1, C21orf58, PARP1, SAC3D1, PTPRN2, USP14, RAB23, WDR62, DEPDC1, HNRNPA3, NUMA1, MIS18A, ITGB3BP, CCDC66, MRPL52, CDC45, BDH1, SLC37A4, AAK1, S100A6, LMO2, TTK, CALM2, CNIH4, MDM4, MRPL27, APOBEC3C, SIMC1, NPC2, KIF22, RBBP4, RPS6KA5, GSS, RBM39, NAPEPLD, MRPS14, TMEM230, IFIT5, PLXNB2, PRC1, TMEM87A, SET, THOC7, SP100, TEDC2, ANKRD49, MACROH2A1, NME4, CDC6, NDUFB6, UQCRH, ANAPC11, CCND1, MTERF2, CLEC2D, SSH2, UCHL5, PDZD11, INAFM1, PMM1, PPP1R3E, ICE2, H4C3, PNRC2, DHFR, NDUFA1, CARD19, POLA2, PRKAG2, HMGN3, CLN6, GFUS, TIMP1, AKAP7, ATP5MF, KIF11, PABPC1L, SMC1A, TIMELESS, SUSD3, CGAS, STX16, ERV3-1, ASXL2, NDUFS8, TXN, POLR1G, USP8, AFG2A, SRRM1, ARHGAP11B, MT1E, HADH, ITGB2, TMEM80, PXMP2, RMI1, BRD8, TRAF3IP3, ETV5, CACYBP, CHAC2, C19orf25, PBK, RUMY1, NDUFAF8, FNBP1, CYB5A, STAU2, RHOT2, PET117, ITGB1BP1, NDUFS5, TRIM33, TTC17, RNASEH2B, WDR90, TMEM14C, MYO9B, ATRX, NDUFC2, TFDP1, LMF2, CHTF8, DSE, CDKN2C, HNRNPA1, SFXN1, SLF1, BDP1, RBMX, POLR2J, MAPK1IP1L, ACADVL, LAMTOR2, ANKRD12, E2F2, RAD23A, RNF145, BAD, TACC1, ENTPD1, ZKSCAN1, BLOC1S1, NUCKS1, HOMER1, CKS2, ARID4A, TRNAU1AP, HMGB2, ASF1B, MCM7, COMMD4, NEURL1B, NRM, SREK1, STX2, PKMYT1, SUMO2, DTYMK, SHCBP1, GALNT2, HNRNPF, CXADR, MACF1, TGFBI, NAP1L1, POLQ, PRTFDC1, POLR2I, SAMD1, PSME1, DPM2, NUP210, RPS20, RASGRP3, FANCD2, XRCC6, CDCA5, CCDC18, FDPS, HMGXB4, SSNA1, ATXN2, RANBP9, PRAF2, SNX27, PRMT2, PTP4A2, VPS53, DDX46, PKNOX1, POLR2D, PPA1, UBE2C, SUDS3, NFATC2, CENPP, YBX1, SF3A2, CCNB1, RAD54L, FRG1, MESD, UBL4A, ELOB, SETD5, CENPW, KXD1, HNRNPD, CALHM6, KIF23, CBX5, PIGX, TUBB, NCAPD2, RGP1, RHEB, MPPE1, PSRC1, S100PBP, SCML1, POC1A, CHD4, OPN3, MMS22L, KIF15, PFN1, DYRK4, CDCA3, ZNF75A, BCL2L12, SUPT16H, TUBA1C, ACAA2, CCAR1, RNF167, NAA38, FANCG, HNRNPM, SKA1, CIT, NXF1, PLXNC1, UBE2S, NUCLEOLIN, AURKB, POLD3, CEP57L1, CEP97, HDDC2, SMC1B, LMNB2, STRN, HAT1, ARMC8, CCDC150, SLBP, WDR76, POLE3, CHEK1, CDCA8, SDF4, ARHGAP21, MORF4L2, MELK, PCSK7, KIFC1, ATAD2, HNRNPDL, BCDIN3D, GINS2, APAF1, KIF20B, NUP107, PLEKHH3, HMGN1, PGP, CHERP, LGALS1, TRIM65, FCF1, UBB, SNRPE, CSNK2B, TMPO, FES, MRPL23, CEP83, GINS1, TNFSF10, NCAPD3, HAUS5, NASP, EPSTI1, FIRRM, PPIG, EWSR1, RFX2, HAMP, CAMTA1, PHB1, POLR3H, ROMO1, TRIR, SIVA1, CSTF3, ZCRB1, SCAPER, PIGQ, MTX2, ATP5MJ, TMA7, WRAP53, IFI27L1, FRMD4B, NPFFR1, MRPL34, PRPSAP1, HTATSF1, MPDU1, SRSF11, SPDL1, EIF5B, FBXO5, TNRC6A, CHCHD2, HYI, SFPQ, CMTR2, PRDX2, MPC2, BPTF, LPCAT1, H4C11, CENPN, ZGRF1, ZDHHC12, EIF2AK2, CEP76, TOPBP1, EXO5, TUBB4B, DEK, NDUFB1, PHF19, BRD3, NTAN1, FANCI, CENPE, CCR1, PRPF38B, CIAO2A, LRRCC1, FANCL, TUBGCP3, ARHGEF39, TLR4, NCAPH, ABHD3, RNMT, RCCD1, TXN2, FCGBP, PAG1, C19orf81, ASB8, DNAJB14, EBP, RFC1, TIMM21, ECHDC2, SNRPF, SPHK1, DYNLT1, ZWINT, HINT2, DKC1, CELF1, SERF2, PIN4, PASK, XPO1, BAZ1B, IER3IP1, PCBD1, ERC1, CAND1, NFIA, FIGNL1, KANK2, PSMG1, CDKN3, JPT1, SHFL, ACVR2B, NCAPG, VPS29, NDUFB3, CEP170, MRPS15, IFT25, NENF, LPCAT4, MGMT, RFC4, AMFR, PSIP1, TK1, SLFN13, MEA1, S100A4, KMT5C, PRPF4, CBX3, COX6B1, ILF2, CDC16, SMIM19, ST14, SLC43A3, ORC6, DGKZ, SRSF7, SUN2, HYLS1, NSD1, MYL6B, PKM, RAB8A, ZNF22, EEA1, MAD2L1, NDUFA2, IDH2, TCERG1, STAG1, PLAC8, SKA3, RALY, TMEM54, KNOP1, TUBA1B, KIF5B, PIAS4, ZNF669, RPS6KA1, DNAJC9, PUM1, AK3, ERI2, ZNF570, KLHL42, PAFAH1B3, BRD2, CASP8AP2, TRIM56, DDX11, ADPGK, CSKMT, RASSF4, RGS18, CENPU, ZBTB44, SGO1, RBM25, DGCR6L, ERCC4, RASSF7, RBX1, PTMA, PAICS, GSTP1, PTTG1, TRIM59, TMEM237, SLF2, CDKN2AIP, MDK, DHX15, METTL17, SRSF6, FUS, INTS6, HP1BP3, LSM7, MAVS, CDC25B, KPNB1, ZNF37A, BOD1L1, DOCK8, MCM8, FAM32A, NOPCHAP1, HMGN2, SPC25, LUC7L2, NDUFA12, NSD2, RBM4, POLR2K, SLC29A1, ELP6, GCHFR, RERE, MAZ, HLTF, USP1, NFATC3, ANKRD36C, DRC8, PSMB8, ERG28, SEPTIN8, IRS2, VPS16, RAC2, GMNN, ATXN2L, CENPM, RPL39L, RAN, CKLF, NAP1L4, FOXM1, ZNF207, DTL, HNRNPR, PDIA4, TIMM8B, NUP62, ASRGL1, RBBP7, CCDC34, TXNDC17, PXMP4, MRPS21, ESPL1, SASS6, AHI1, BTG3, C22orf39, NDUFB7, GPS2, ANLN, FNBP4, CCP110, NEXN, CCDC88A, CKAP2, PARP2, CHTF18, RSBN1L, MON2, PDS5A, IMMP1L, H3-3A, TMEM106A, TPR, PLCXD1, CKS1B, BRI3BP, HMGB3, RWDD1, CKAP2L, DUT, RPA3, OLFML3, GTF2H2, NCAPG2, MGST3, HIGD2A, LGALS3BP, MYCBP, NUFIP2, CKAP5, PET100, PTBP3, PAXX, DNAJC15, WASHC3, RACGAP1, H1-10, CHPT1, TYMS, MZT2A, LDHB, RTTN, UPF3B, DHFR2, CCDC14, H2AC11, CDC20, SSX2IP, GCC2, DYNC2I2, ARID4B, RANBP1, DCTN3, ANKRD39, ISOC1, MCM5, GTSE1, VMA21, NABP2, S100A10, DCAKD, CFAP68, METTL26, CSNK1D, PRKDC, GGCT, ABRACL, KMT2A, DIAPH1, COX20, BUB1B, STIM2, U2AF2, PILRB, LUZP1, TASL, CLEC11A, CASP2, MSH2, MCM4, HNRNPA2B1, PRKCA, MNS1, NUCB2, SMIM3, LSP1, THAP11, TTC14, MMD, KIF2C, MRPL3, CNTLN, POLD1, INPP5K, TRA2A, CEP192, TIFA, SLC38A2, MYBL2, DHODH, PCLAF, DIAPH3, LNPEP, SNRNP25, C1orf35, E2F1, YWHAQ, ASPM, MRPL13, IFI27L2, CCNF, SNRNP27, SUMO3, PTBP1, PRR11, SLIRP, BACE2, OIP5, UBE2T, ATP5ME, BRIP1, CNTRL

Column: media-3.xlsx-DLAM_gene_sets-Unnamed_50
Genes (533): IL17RA, MS4A6A, ADGRG1, RNF213, APOC2, FPR1, PAG1, A1BG, NAV3, P4HA1, UBE2G2, KHDRBS3, HNRNPH1, TMEM176A, COLGALT1, PRMT2, PDIA6, CD84, ATXN2, TTC14, IL6ST, GNAI2, GAB3, SLC4A7, SLF2, GAA, LMO2, NKTR, ARMH1, ADPGK, LRRK1, GRINA, TRIM13, FGL2, EML4, GIMAP1, CYTL1, PDCD6IP, SPG11, SRSF6, PTPN2, TMEM150A, CSF1R, ZNF518A, EPC1, COL9A2, ATRX, AAK1, HEXA, NCOA3, MIA3, ESF1, GRID2, WASHC4, STX7, MTMR4, ANKRD11, RPS27L, ITPR2, ABR, DST, PRRC2B, NCK2, KIAA0930, OGFRL1, DENND3, PHIP, IRF2BP2, ZRANB2, DDX17, ELK4, FRMD4A, CPVL, ARHGAP15, SYT17, ERICH1, CSGALNACT1, KHDC4, PLTP, USF2, DGKZ, TNFRSF13C, ARHGEF1, ZMYM2, ZNG1E, GIMAP7, TIMP2, NSD1, ADAR, GLS, POU2F2, PABPN1, ASH1L, NCF1, PPIG, VPS35, ARHGAP45, BTBD7, PRRC2C, INPP5D, COMT, IRF8, SSH2, SRGAP1, NRP2, WDFY2, ANKRD49, ITGB2, MARK3, TRA2A, ZNF451, NUFIP2, STAB1, CYTH4, BCO2, PTAFR, RBM25, SPHK2, SCAF11, ADAM28, MAML2, PRKD3, JMJD1C, MERTK, EBI3, MDM4, RGS12, ZNF397, DOCK8, AKNA, MMP14, LILRB1, PPP1R10, TIFA, GATAD1, ERV3-1, PADI2, RHBDF2, CTNND1, SMG1, ATG16L2, NME3, LPCAT2, PCF11, TRIM44, RNF13, DNAJA1, TNFRSF1B, RERE, HOOK2, SIGLEC7, CDC42SE1, STK4, SENP6, DDX46, TRIM38, CHD9, MBD4, UNC50, C3, USP15, MARCHF1, CFLAR, AKAP13, SFMBT2, NINJ1, DELE1, TLE4, FCGBP, BCLAF1, SERPINA1, HECTD1, OGA, TAX1BP1, CCND1, BAZ2B, MAF, ABI2, SHPRH, PRP4K, SORL1, ZMAT3, AKAP9, TXNIP, RNASET2, JAK1, NRDE2, KDM5A, XPO1, CDK12, GNAS, TAF1D, SLC25A37, CMTR2, MYCBP2, PHYKPL, FNIP1, ATP8B4, NAIP, SIGLEC8, GLDN, ARHGAP26, MGRN1, CX3CR1, MEF2A, MKNK1, POGZ, ZNF207, SF1, SDCCAG8, NUMB, AGO3, TREM2, KCNK6, ADAP2, DEGS1, SAMHD1, R3HDM2, MBNL1, VSIG4, SRSF7, SPECC1, FGD2, ZFP36L2, PPP1R3E, SLC1A3, BRD10, HELZ, SRSF1, TRMT1, RUNX1, IRS2, U2SURP, NRDC, PTPRC, PNN, ZNF638, RSRP1, RSRC1, PLXNB2, MRPS5, ZNF652, MS4A7, MYO1F, ZKSCAN1, IL4R, RAB3IL1, LNPEP, DIP2A, PLEKHO1, SRGAP2C, NCK1, PDIA4, GOLGA4, GLG1, GTF2H2, GTF2I, HSP90B1, SHTN1, JAK3, ABCD4, BDP1, FGD4, ANKRD12, HMOX1, USP8, CTTNBP2NL, HNRNPL, SYK, PNISR, MILR1, PILRA, BHLHE41, HYOU1, TNRC6B, CBR4, TIAM1, SRGAP3, FYB1, DIP2B, ZNF292, STAT6, ITPRIPL2, TRMT13, ITGAM, LUZP1, ITSN2, MTSS1, ARGLU1, KPNA6, MIS18BP1, CBFA2T2, ZNG1A, CACNA1A, SLC50A1, MAP3K2, MAP4K4, C1orf56, P2RX7, SLC9A9, SP100, DPYSL2, MANBA, TTC3, PRKAG2, TMEM259, C1orf162, CD9, TAOK3, CWF19L2, ATM, ASCC2, STX16, CSAD, ST6GAL1, NSD3, PHF14, KAT2A, KMT2E, SLC2A5, ATXN3, RNPC3, CHD7, MXD4, MLXIPL, SEL1L, ATP6V0A1, TTC17, CSTF3, RASSF4, ELMO1, RBM5, CEBPA, EIF3L, YPEL3, RGL2, TIPE2, CLEC9A, RNASE1, CNTRL, IFI16, MYO9B, GPR65, FCGR2A, FRMD4B, CGGBP1, NABP1, DOCK11, ABHD3, BLNK, SRSF11, INKA1, PRKCA, APBB1IP, RRBP1, HSD17B7, FNBP4, PLXDC2, NHLRC3, POLR2J3, EPB41L2, CFD, NEMF, CSKMT, PRKCD, MLXIP, TLR2, DOCK10, LRRFIP1, GPNMB, STAT3, RYR1, MARCKS, CACYBP, ZEB2, NIPBL, ARHGAP12, VPS13C, NUP42, ARHGAP24, BMP2K, LENG8, HPS4, MS4A4A, RBBP6, TGFBR1, FCGR3A, ATF6B, AKAP10, KCTD12, PRPF38B, TMEM176B, ZDHHC21, NDUFAF8, SF3B1, UPF2, HERC4, EIF4EBP1, SMAP2, MACF1, NCKAP1L, WASF2, RBM23, ACIN1, SPG7, MAFG, DHX36, VAMP2, RSBN1L, CRTAP, YIPF4, SRGAP2B, PCMTD1, HERC2, GRK2, GPATCH2L, ADORA3, CD4, ADAMTSL2, PCM1, CNOT4, FOXN3, TCF25, PMS1, GCC2, TMT1A, CLK4, CHD1, ZNF791, ADCY7, GIMAP4, TLN2, RICTOR, NME2, MPHOSPH8, ENTPD1, ARHGAP27, USP34, TNRC6A, LPIN2, SETD5, CDK2AP2, SEMA4D, ASAH1, SNX29, PTPRJ, MEF2C, SLC39A10, SMYD4, ARL6IP5, PURA, CSNK1E, ARHGAP22, CELF1, PTPRE, TCF4, CHN2, RGP1, SNRNP70, GRAMD1A, LUC7L3, ZMAT1, CEP170, NCOR1, TNFSF12, LYST, KNOP1, FAM13A, LHFPL2, LRP1, CYP27A1, ABI3, PIK3R1, HSPA5, TMEM106A, TRIM56, FKBP4, SYNGR2, FBXL15, FMNL3, FMNL1, PRAM1, PREX1, RNMT, PJA2, CTSZ, RCSD1, TUT4, OFD1, CSF3R, HNRNPDL, ANKRD10, CCDC66, ARHGAP21, ZFC3H1, SRRM2, GCNT2, BOD1L1, BIN2, SETX, EVL, SCAPER, GPBP1, SLC8A1, RBM6, RBM39, GON4L, LIMD2, ETV6, SHFL, CD81, CHD2, DOCK4, MCF2L, N4BP2L2, SON, RNF216, PKN2, A2M, ZFHX3, CDK5RAP3, ZNF431, ST3GAL6, LPAR6, EPM2AIP1, RESF1, LTBR, ARID4B, DISC1, TMEM119, ARID3A, PFKFB3, KMT2C

Column: media-3.xlsx-DLAM_gene_sets-Unnamed_51
Genes (328): TSPO, GNAS, TTYH3, PPIB, CCT5, NPC2, ALCAM, RTL8C, LDHA, SLC38A6, NEMF, CD84, TREM2, TNS3, TXNDC17, BCAP31, NDUFV2, STX4, RDX, CD82, PHLDA1, CTSL, P4HB, KCNMA1, ATP13A3, MYO1E, MITF, DPY30, CAPG, FAM107B, VDAC1, FLNB, PLIN2, SOX4, GALM, CCR1, CPM, GAPDH, CLIC1, APP, LRP1, FKBP2, FN1, DHRS3, EHD4, ASPH, S100A10, ACTR1A, EMP1, CCDC88A, ADAM8, SLC43A3, GPR137B, CD63, TPM4, SPP1, SCARB2, RHOC, PEBP1, CCNL2, CEL, ARHGEF10L, TSPAN3, PLAU, ATP6AP2, NDUFB4, PGK1, CD109, PPP1R14B, LIMS1, ZC3H15, ARL6IP1, LMNA, YWHAG, PKM, PTMS, SRRM1, H2AZ2, CLEC5A, KIAA0930, CYP27A1, KIAA2013, CARD19, GLA, HSPB1, EIF4G2, HEXB, DMXL2, PAPSS1, GPNMB, MARCO, CALR, PA2G4, PSMC6, CD9, TREM1, ST14, YTHDF2, LSM4, MYOF, CSTB, HSPA9, RASA4, SDC2, RGS1, RAC1, NR1H3, UBALD2, MRPL34, MSR1, TNS1, HSP90AB1, ANXA5, RDH11, HSPE1, IRF2BP2, ACP5, SH3BGRL3, SDC3, ITGB5, ANKH, ABHD12, CD59, TMED9, GSTO1, ACP2, CD151, ECHS1, TCIRG1, COL6A2, SEC61A1, GAA, TOMM40, SGK1, SLC37A2, ITGA5, PDLIM5, MMP19, ATP6V1G1, PRDX1, MATK, SCD, ZNF395, PLIN3, NCEH1, FNDC3B, NIBAN2, SMS, DARS1, HAVCR2, GPX3, GSN, GNPTG, LGALS3, HSPD1, NUCLEOLIN, CCT2, AGAP3, TOMM5, AUP1, MPP1, YWHAE, ACTN1, IFI6, CORO1C, RAB13, EMP3, FBP1, ABCA1, APOE, AKR1A1, PLD3, ANXA4, MGST3, COMT, SLC39A8, GPX4, ME2, GPI, MGLL, PLOD1, SOD1, ITGB1, CREG1, MMP9, RABAC1, SLC16A3, VIM, CHCHD10, ADAM9, EIF3J, PLTP, RAD23A, TMEM51, HNRNPAB, GLUL, ENO1, ATP6V1F, EIF4G1, LILRB4, P4HA1, ALDOA, MAPK13, ARHGDIA, FTL, CALM3, CALU, CALM2, LGALS1, BSG, RGCC, CTSD, ANPEP, GGA1, DSTN, NELL1, EIF5B, GM2A, RALA, PLP2, GRN, CD44, GHITM, HSP90B1, CEBPB, ATP6V0B, DUT, PDIA3, PSMC3, HSD3B7, TAGLN2, VCP, ACTN4, ISCU, IL1RN, CD81, CTSZ, SLC1A3, STIP1, RNH1, APOC1, FABP5, SLC11A2, NDUFB2, TUBA1C, H2AZ1, ABI1, OLR1, LARP1, CD68, PNP, GNPTAB, TUBB6, CALM1, IER3IP1, CD276, ITGB2, SORT1, NME1, MAPKAP1, HSP90AA1, MICOS13, SDF4, ZNF385A, SLC18A1, SPTAN1, ANXA2, IFI30, NDUFB8, ATP6V1A, CTSB, TXN, S100A11, HTRA1, MTCH2, RAN, ZNHIT1, RNF145, LAPTM5, CAPZA2, PLXND1, ZNF706, FLNA, PPDPF, PDXK, MFSD1, NUCKS1, SLC11A1, BCAT1, SLC75A1, S100A6, CERS2, LGMN, PLEC, CRIP1, MANF, ENG, NUP62, TIMM8B, TUBB2A, KHSRP, RNASE1, MTSS1, NFE2L1, TWF2, FTH1, PI4K2A, CSE1L, IL4I1, FAM20C, LAMP1, AP2M1, CCL2, SPARC, NTAN1, TGFBR1, IL18, LHFPL2, VKORC1, IRAK1, ARHGAP18, PGAM1, ABCG1, CDK6, FPR3, ATF5, CD36, COL6A1

Column: media-3.xlsx-AD_risk_genes-Unnamed_8
Genes (5): CLNK, PRDM7, TSPOAP1, IL34, HS3ST5

Column: media-4.xlsx-Cluster_marker_genes-Expression_of_top_marker_genes_per_cluster_log2FC_0_6_pct_1_0_7_padj_0_05
Genes (1762): NDUFA3, DNAAF9, ADSL, COA5, FBXO42, RABGAP1, EMC3, NUP210, ATP8B4, MAP3K11, TUSC2, ARID2, TEAD1, AP1S2, RICTOR, AARS1, RYK, ZMYM2, ALG13, CLEC16A, ATP2C1, CDK17, CDK14, ARV1, KIF11, NCOA1, HELLS, AFG1L, HAVCR2, XRCC6, ZNF91, DOCK10, IRF3, ABCC6, RBM17, POLD2, NLRC5, RFX8, CNTLN, WDR76, HMBOX1, PDSS2, SLC67A1, AKT3, IFNGR2, CEP192, SMIM8, WDR70, TAB2, PSMB9, DCAF5, SNRNP40, MKI67, BCL2L1, ACVR1, TMEM160, NUCLEOLIN, CLASP1, CDCA2, PRPS2, H4C3, RPL22L1, SCMH1, KIF18B, ANKRD28, RALGAPA1, SDCCAG8, FOXP1, CCDC18, SUPT16H, DEMA1, USP39, CHIC2, TOPORS, VPS26B, PSMD6, SLC1A5, PLP2, GCNT1, PCNX4, KLHL2, ZNF780B, PEX14, POLE3, ANPEP, CCND1, RABGEF1, TOR3A, SPDL1, CD52, SMYD3, CNIH3, DIS3L2, CNTRL, COQ8A, RCC1L, SENP5, PRC1, CCNL1, JARID2, GMFB, IFI6, TTC39B, CEP152, RALY, ATP5MF, PARP8, LACC1, NDC1, ZNF710, HAT1, H2AC20, COPG1, CSF1R, MTLN, RABGAP1L, PTBP2, MEF2C, NELFCD, ZNF254, MCM9, NOTCH1, ETV6, PTMA, RIMS3, RASAL2, LRRC69, CBR4, N4BP2L2, SLC39A11, OGFOD1, MRPS6, TPRG1, LAPTM4A, CCNA2, DOP1A, CPD, SEC24B, MTERF4, SLC7A1, ILF2, NDUFA6, MCM3, VWA8, CERS6, NFYC, NUDT21, REEP3, AURKA, FRY, MRPL38, HDAC8, TIAM2, GGPS1, PEDS1, LPAR6, MRTFB, TRABD, XPR1, ALPK1, MARK3, PIBF1, PIAS2, RNF217, NLK, UBE2E2, C6orf120, CDK8, PTPRK, CNR1, QTGAL, UBE2H, RPL35A, SPRED1, DPYSL2, OXSR1, CACNB4, GSTO1, TK1, ZNF804A, SNTB1, MELK, WWOX, S100A9, FTH1, HACD3, SF3A3, CPEB2, ANLN, ATAD2B, ST6GAL1, SMC2, DDX46, DHFR, ZFTRAF1, JKAMP, TDRD3, HM13, SGO1, NDC80, MERTK, MCUR1, PAXBP1, TPRKB, GOLGA4, SNX29, GUCD1, MTMR9, CDK1, PDCD11, CEP43, FAR2, PTK2B, UBR3, SGO2, EVL, CCDC14, KYNU, SDK1, MAP3K5, VIM, ARB2A, TLE4, TTF2, DUSP7, ZNF480, EPB41L2, RHBDD1, NSMCE2, CMC2, HMGB1, IFI30, MBD5, UBAP2, BAZ1B, NR3C1, KANSL1, CEP78, DGCR6L, LRCH3, KIAA1143, TM7SF3, PTPRJ, MAGI3, RPS13, BUB1, ARL2, UTRN, SATB2, SIMC1, ABCC3, SRGAP2, BLZF1, VRK1, HNRNPA0, CNOT11, RASSF3, DIAPH3, GGH, MYO19, CC2D1B, ATP11B, NFAT5, ERBIN, ZNF787, OXR1, PRKCA, PIK3CB, IRAK3, FDX1, MON2, PNRC1, SF3B3, CSE1L, TFB2M, VDAC3, TRAPPC1, TNS3, DNM1, ABCB10, PLXDC2, UPF3B, SLC11A1, BMPR2, TCP1, RFXANK, CPM, IPO9, TFEC, PCSK6, ANKRD10, DMTF1, HAUS6, MTCL2, MAP2K5, SENP6, NCBP1, OGT, NBAS, ADCY8, NECAP2, UBE2T, TMEM117, NUP58, RPS8, TAF15, OTUD7B, STRN3, PSMG3, KIFC1, CBFA2T2, PIP5K1C, ATL3, UBE2S, ZNF654, VPS8, INVS, PIAS1, FMNL3, UBA2, SUGP2, SRSF2, IMMP2L, GPC5, AOPEP, WDFY2, MINDY2, POU2F1, ARPC5L, H2AZ2, MSMO1, HEATR5B, DKC1, NCK2, CKAP2, PCNT, PLAGL1, ZCCHC7, SPPL3, DTYMK, DPH6, CIT, BARD1, JPT1, NUP133, ELOB, BTAF1, ALYREF, ATP5MK, PHTF2, ATOX1, NUSAP1, CARHSP1, SRP14, MRPL50, FBXL17, SLC35H1, GPHN, UMAD1, EIF4A3, RPA2, NMNAT1, SPIRE1, LRRC8C, HMGCL, HUS1, PTPRG, PTTG1, SMC4, MYBL2, TUBA1C, MYO9A, ITGB3BP, VAC14, BCL2, ARMCX4, DHX15, NHSL1, MRPL41, SOX4, RBM47, AP1B1, KIF2C, RAPGEF1, FER, PTRH2, ARHGAP25, EMB, NIBAN1, SAMD4A, PGP, WDFY3, BASP1, ARL6IP1, ZNF83, RCAN1, WDHD1, PRDM1, ZNF609, FCER1G, CDKAL1, TOMM5, TTLL3, NUP155, TAPT1, MARCKSL1, POLD3, EBP, CNOT2, NIBAN2, SNRPA1, ARHGAP22, B3GALNT2, TYMP, TPR, PCNX1, PACS1, MAML2, BMAL1, MITF, ZNF562, ARSB, MTHFD2L, ZNF521, CD59, FOXN3, UTP3, CKS2, TRIM2, BTBD9, HIBCH, MAF, ZNF251, SPRED2, RPS26, ITCH, NUP62, CISD3, MEF2A, ITPRIPL2, TANK, TPK1, NUP107, ATP6V0A1, NDUFB2, CBX5, USP37, ARHGAP6, TTC28, TIMM10B, MS4A7, TMEM181, ARL15, NCAPH, ADAM9, NOC2L, SLC66A2, AMMECR1, TRAPPC9, NIN, RNF220, STX16, TIMM9, GATAD2B, MKLN1, REV1, APOC1, CD99L2, TRIT1, CCDC30, TIMM17B, GEN1, ANKRD13C, TMPO, PRPF31, PIK3CA, G2E3, STXBP5, NOM1, MIA2, NFATC3, TFAM, HSP90AA1, CCDC91, WSB1, BICRAL, DNMT1, CHSY1, SRSF6, ZNF438, KIF14, NAA25, SRGAP1, FBXL20, GLMN, GLE1, RPS6KA2, TMEM65, NCOR2, VPS53, CDKN3, MT-ATP8, SLC9A1, HECTD4, SEH1L, FAN1, NCOA2, UBR5, EIF2AK2, TNNI3K, HNRNPAB, ZNF678, KCNK6, TUBB6, TXNDC11, SERTAD2, TUBGCP3, GGA1, PRR16, SFPQ, NAMPT, PFKFB4, COMMD10, KMT2E, SLC39A10, RCBTB2, TRHDE, RANBP1, H2AX, PDGFA, PDE8A, CCNH, ERGIC2, TFDP1, XPO1, NUP205, ST3GAL5, TG, FAM110B, SMC5, ZMYND8, NUDT1, POLR2H, RFTN1, RNPC3, SH3RF1, ANKIB1, AGAP1, BRCA2, SETD7, NABP2, MAP4K3, VPS45, TBC1D14, SPP1, SPIN1, ACYP2, GALK2, TMEM51, UBTF, MARK4, PPFIBP1, FTL, SLC38A6, HDAC9, ATAD1, CTPS1, BRWD1, TSC22D2, HNRNPH1, TMEM158, AEBP2, GNPDA1, WDR26, ROBO1, RRM1, CDC20, SUPT3H, APOE, ERG28, FBXW2, RBBP5, CEPT1, MAP1S, RNF130, PEAK1, HMMR, CDK19, SMC3, BTG3, COL6A1, U2AF2, SOX5, UTY, SLC71A2, DPF3, UNC50, SZT2, SLCO2B1, MCM5, ERC1, RFC4, TTLL5, POLR1F, CSGALNACT2, MMS22L, BICD2, HMGXB4, RBM6, QDPR, SCAF8, CEBPB, SRSF3, HRAS, FANCI, SLC20A1, AP2A1, TSPO, PPM1G, LSM5, RAB3GAP1, BABAM2, EPC1, SLC22A15, MAPK14, HERC4, TBC1D32, SPG11, CYB5R4, CALN1, PSMC3, NRP1, BUB1B, CCDC167, MALT1, NETO2, KCNK13, ARMC1, SLC2A4RG, SHOX2, AMPD3, AGPAT1, SEC61G, MTUS1, POP4, PNO1, EXOC4, CHAF1A, CHMP2B, RFX7, WDR7, HNRNPA2B1, NSMAF, CYP51A1, PRKN, ZNF410, COG5, HMGB2, PRAG1, MED13L, ATP5PD, SCLY, TRERF1, CENPW, PCBD1, CTSL, RAB8A, GMPS, TMEM135, GDAP2, SLC16A7, SMCHD1, ATP6V1H, LRP12, HNRNPA3, CDKN1A, SHCBP1, ARHGAP11A, GGCT, DUT, KIF15, NCAPG2, DESI2, LYPLAL1, WDPCP, GPATCH2L, PCLO, IER3IP1, SLC2A9, RBL1, COMMD4, WWP1, FAM3C, HCFC1, ELK4, ADAM10, SUZ12, FUBP1, ZWINT, DYRK1A, OSBPL3, SYTL3, SMIM12, YWHAH, STAU2, FAM168A, ABCA1, TMEM164, DTL, ADGRL2, NCAPD3, GNB4, RASGRP3, MSR1, HNRNPA1, RBM26, MTHFD2, TMSB4X, OPHN1, SND1, UVRAG, CENPP, CTSD, IGF2BP2, SAE1, GLS, PRKDC, UBAC2, PPP1R15A, SETX, NCOA7, DGKH, CPSF7, SLAMF8, GNG7, IKBIP, SETDB2, CDYL, USP34, CENPU, UBR2, RPL36, ZNF385D, SASS6, SLC35A3, C21orf58, COX17, ATAD5, PRR11, TXNDC9, FAM162A, BRD7, CHCHD5, DHDDS, GOLT1B, PBK, SPIDR, PDE3B, GLIS3, TPST1, PLAUR, FGGY, TPM2, GPATCH2, TSC22D1, KIF4A, ANP32E, PLEKHA2, PTBP1, NVL, ELMO1, MYO6, A2M, CKAP5, LRBA, PPP3CA, GAB2, PCMTD1, AGO4, CIAPIN1, KIAA0232, PIK3R1, MRPL37, MICAL2, TENT2, ASH1L, EZR, RECK, ANKRD12, ARMH3, NREP, TOGARAM1, ARHGEF7, HSD17B11, EXOC6B, ZNF280D, TUBB4B, SUMF1, USP24, SP100, PTK2, ADGRE2, ABL1, MYO1E, BCAS3, NFIC, ZDHHC14, ZFPM2, KPNB1, EIF4EBP1, RPTOR, XRCC5, TBCK, MAP3K20, GORASP2, NOSIP, SRPK2, SIK3, NDUFAF6, SNRPE, BIRC5, CENPE, LPP, STX7, MBTD1, ZNHIT6, AHCYL2, RESF1, SSRP1, CAMSAP2, HMGN1, FBXO5, TBC1D15, RTN3, RTTN, SLC2A13, PI4K2B, TCF4, TAF9, COQ4, FEM1B, TOR1A, UBA5, TEX9, CRTC3, MAEA, KIAA2013, GINS1, MTMR2, PPP4R1, VKORC1L1, HERC1, PHF21A, CHFR, HIVEP3, KYAT3, CLSPN, WDR20, ADAM17, CSTPP1, ORC6, TMTC1, DIAPH1, FAM13B, MBD3, TMED8, SPN, TRIM28, FEN1, ODC1, MEIKIN, ATOSA, EPS8, HMOX1, MGST1, DNM3, EEPD1, TBC1D8, NUP54, UHRF2, DEK, DNAJC19, YEATS2, NOAZFP, PPP5C, TUT7, TRMT11, PINLYP, AVL9, SSBP2, MMP9, CEP295, METRNL, FCHO2, MIEN1, TNKS, AKT1, KMT2C, FOXJ3, RPL36A, ENAH, ITM2C, LIN9, DENND1A, BRIP1, ERCC6L2, VAV3, RWDD1, XKR6, KIF2A, KDM4C, ASF1B, PIK3R5, SRPK1, CYTH1, GANC, PICALM, SLMAP, FHIT, DDX60L, RSPH3, WDR37, BOLA2, ZNF655, VCF1, ARMC2, FNDC3B, RBPJ, TFEB, FLAD1, CASP8AP2, ZCCHC14, SNRPD1, CHD9, HNRNPD, SLC25A12, ASB3, MTHFD1, FN1, SGK3, TBXAS1, CNN2, ZEB2, RPL22, ESCO1, PMAIP1, CKS1B, CEP85L, AHRR, DISC1, TGFBI, PGRMC1, THAP12, ISOC2, DNAJC9, FANCA, THADA, ATP11A, USP25, ME1, RFC1, SAV1, TOPBP1, PA2G4, QKI, SCLT1, MZT1, DDX39A, TPGS2, CCZ1B, RNF169, STK10, ACTL6A, TUBB, INPPL1, SETBP1, GYG1, LRCH1, MRPS22, ASXL1, RPS12, SLC11A2, PIK3C3, TANC2, BOP1, RFC3, LDLRAD4, ELL2, RALGAPB, ZDHHC21, CHD7, PCCA, CLOCK, GPAT4, BMP2K, SC5D, TEX10, NME4, MTR, LSM10, AFG2A, MOB1B, KCNQ3, ARID5B, DOCK5, MAZ, NNT, PKP4, HTATSF1, LCORL, PMPCB, PSPC1, PUS10, GALNT1, FBL, NRF1, TRA2A, NCOA3, RPS28, ATP5MJ, RAB27A, SRSF10, CLASP2, EYA3, ZEB1, TOP2A, MRTFA, RPL39, PPM1H, ZNF586, TMEM131, PPP1R12B, ZNF292, DEF8, WDR5, AK1, AGO3, MBNL1, HNRNPUL1, ITGB7, INPP4A, RNF149, MAN1C1, MED13, FMNL2, SLC12A6, GSK3B, SLC4A8, FBXO22, PBX3, IDH2, FASN, SBF2, PTPN12, RAB29, CCL5, MRE11, CDKN2C, IL4I1, LDAH, CD36, SLC4A7, DNAJC1, ABHD3, CINP, PPIH, PAK1, GOLGA5, CCNT2, NKTR, INTS6, TIMM8B, NOP56, SOS1, TNRC6A, C5orf15, PIP4K2A, DTNA, NAP1L4, CCDC90B, RAD51C, RPLP2, TET3, GPBP1L1, BACH1, CHST11, ATAD2, TACC3, EIF4G3, HNRNPF, SLC23A2, BTG1, MYO1F, CBX3, NUP50, GAS2L3, TMX1, SRRM1, PPP3CC, RUNX1, NUCKS1, SNRNP25, UBL5, AKAP10, NLGN4Y, MIF, VPS54, BICD1, CEP170, PDE4D, GET3, CBX1, CTSC, NOTCH2, CEP57, TPX2, EPC2, PTPN14, S100A11, CD81, CENPC, FNIP1, EXOSC8, IVNS1ABP, DMXL1, RNF168, ZFYVE16, YARS2, TBC1D5, SCCPDH, TRIM59, ARHGAP26, CHRM3, AHI1, TUBA1B, PPM1L, RNF13, LSM4, CEP164, NTMT1, CD74, FGD4, STK38L, CRLF3, SMURF1, RGCC, BAZ2B, UBE2W, NUP98, TRAK1, CEP128, APPBP2, HDAC4, DCAF6, C2CD5, CADM1, WDR46, C1orf35, SESN1, HIGD1A, LRP8, GID8, LEPR, SLBP, RYBP, H1-3, ATXN7L1, TRIAP1, HGS, RBBP7, EIF2S2, DCP2, ASPM, LBR, MFAP1, POLA1, ZSWIM6, HDHD2, LSM2, ST3GAL3, SIK2, CBFB, KNTC1, FANCD2, MRPL22, ATRN, MYO5A, RFX3, OXLD1, ECH1, ALCAM, MICU1, A1BG, CNOT10, HPRT1, UQCR11, CENPQ, MRPL36, CHD2, MOB3A, CCDC124, JAK2, COP1, FUT8, S100PBP, PAICS, GIT1, VPS13B, FPGS, HDHD5, CIP2A, ARHGAP31, ANKS1A, NOL11, AP4E1, DMXL2, TCIRG1, RBBP4, RPL3, KMT5A, BRCA1, SHPRH, STRBP, IPCEF1, PPP1R15B, KDM5B, LIN54, RAN, TMEM138, ARHGAP32, RNASEH2B, FCHSD2, KHSRP, GMEB1, RPL12, IFT25, CENPX, CBLB, CNOT8, PHC3, NASP, ARHGAP15, LCOR, HP1BP3, NEK10, DHX9, CHCHD10, FOXO3, CCSAP, SNX13, SH3PXD2A, ANTXR2, EHBP1L1, WRN, NOP10, ATF7IP2, RCC2, FRMD4B, FNIP2, RIF1, TTK, DDIT4L, TXNIP, CCNY, UTP14A, TMEM63A, RPS21, ZBTB1, MYSM1, WDR27, TBC1D22A, MSI2, PIK3CG, CDCA8, CENPF, RAB9A, YJU2B, ARHGEF1, CHD1, ACAA1, UQCC1, TET2, GLUL, XRRA1, PPARD, FASTKD1, STYX, TRPS1, BLVRB, CEP57L1, CRIP1, BRD10, DENND1B, MAD2L1, POLR2D, PI4KA, TMEM106B, HLCS, ITSN1, RFWD3, CHKA, BCKDHA, UST, DAAM1, ZNF84, IQGAP3, MSH5, MRM2, RAD51B, BRI3BP, ATG7, SLC25A32, UBAP1, ZC3H18, NT5E, SHMT2, ZFC3H1, ITGAM, HAUS1, FBXO11, TFCP2, ITFG1, EXOSC4, MAPKAPK3, LETMD1, PARP1, GCN1, RBM10, TFE3, BET1, SEC24D, KIAA1328, CGAS, PSD3, CAPN1, ADAMDEC1, MTHFD1L, PRKACA, SLA, FRMD4A, BUB3, STIL, NUMA1, UQCR10, ASAP1, TRAPPC8, SNX24, RPL39L, RMI1, ZNF593, CTDSPL2, SMURF2, HOPX, BLTP1, RBMX, LAGE3, ADCY9, PMF1, KIF22, RGS1, TMCC1, PAXX, SNX14, MND1, GLCCI1, RELCH, FABP4, KLHL42, COA8, MAML3, SKIC8, RAPGEF2, CUX1, SH3BGRL3, ILF3, MFSD12, ZBTB20, GSAP, TBC1D22B, SRSF1, LACTB, ALG3, SLC9A9, IQCB1, CENPK, ZFYVE28, NF1, CHKB, PRPF4, SLC52A2, FARS2, SPATS2L, CD53, SLC9A7, TLR2, ACVR2A, SYNJ2, GSTCD, ABR, OSBPL1A, SCAPER, MAK16, WDFY4, KIF1B, PDGFC, CYSLTR1, SRSF7, IFT81, BIRC6, HNRNPR, KLHL20, TCAIM, C1orf122, PAN3, SPC25, CSTB, ERV3-1, DISP1, PYM1, USP1, TAP2, RERE, TTC7A, MFN2, TYMS, ARHGEF12, AGPAT5, PIKFYVE, ATP5ME, GNA13, ZNF93, ITGAX, POLE2, DENND4C, RB1, RNPEPL1, TTC13, VPS13D, HMGN2, UCK2, ST3GAL6, SMC1A, H2AZ1, LARP1B, LAMTOR3, ETNK1, RAB7B, RIDA, JMJD1C, COA1, QSER1, RSRP1, MIS18BP1, CDK5RAP2, ATG10, SMARCA2, UQCRQ, EVI5, UQCC2, EXO1, ITPR2, MZT2B, SRRT, ALOX5AP, TTC14, LSM3, KNL1, C1orf21, WBP2, SNRPB, SCFD2, RUNX2, ABHD18, ZBTB46, FADS1, EXO5, SFMBT2, RC3H1, NICOL1, DPYD, MEIS2, CDK5RAP3, SORT1, FNDC3A, SLC36A1, CITED4, HAPSTR1, PTEN, GSS, CDC37L1, SLC35B1, LRMDA, HS2ST1, PARPBP, PSMG2, STMN1, CDK11B, ANKRD17, KPNA2, ANKMY1, NUCB2, QSOX1, CTCF, MGAT5, R3HDM2, MORC2, EZH2, TCF12, SLC8A1, CASC3, MAFB, ZNF124, ESCO2, PHKB, HMGCR, HADH, FAM111A, ADK, KANSL1L, LMNB1, POLR3K, FYB1, SKA2, TSN, TPCN1, PSIP1, LINGO1, SLC1A3, SLC5A3, DAXX, EMC6, POLDIP2, FOCAD, GBE1, PHF19, DRC8, PCLAF, RASA1, GRIK2, ANP32B, PDS5B, NCAPG, BLM, PTGES3, BRAF, LINC02798, ABHD8, ZNF516, MAN1A1, POLQ, CACNA1A, ATP9B, POLR2I, IMP4, MCM7, ZHX3, TMEM245, MTX2, UCP2, SIVA1, DNAH14, ACACA, ENOSF1, SNAPC5, NCOA4, TIMP1, CDK13, KIF20B, GPRIN3, CSTA, MED21, CAMKMT, SPTY2D1, UEVLD, SLC16A1, KDM2A, USP53, CPEB4, CPQ, MDM2, CDK2AP1, GPANK1, PDE7A, COX6B1, ZDHHC12, NBPF12, LRRC8D, NOP58, ATP5F1E, ARFGEF2, SP110, LGALS3, NCF2, TMEM70, QTMAN, FAM120B, TMEM161B, NCOA6, ARFIP1, CCND3, SEPTIN11, ZFP69B, HNRNPLL, RPA3, KCTD12, ATR, ST3GAL1, ZC3H12C, ARHGAP11B, GNA12, RUSC2, TTC17, GPN3, SLFN5, CYP1B1, NFATC2IP, RIC1, DBF4, TSLIG3A, AHCTF1, PPARG, XYLT1, RAB28, CELF2, FABP5, CERT1, MCM4, SLC60A2, COL23A1, PARM1, ZFP69, SNRPD2, MTSS1, STARD13, POLR2L, FUS, DST, TRPM7, TMSB10, SUSD6, MPHOSPH9, CAMK2D, ARL16, ARIH1, NUMB, NUP160, ERCC8, TRAF3, PLIN2, PISD, NPL, AUH, RECQL, FLI1, PAGR1, SOCS4, ROMO1, ANKRD44, MT-CO1, USP32, DYM, RAD21, TNIK, CAND1, NSD2, SOS2, ZNF684, FRS2, SYK, MANBA, TCERG1, LY96, GMIP, TNIP1, ADGRL3, ORC3, MT-ND6, ASH2L, VTI1A, GNAQ, MTG2, ZFAND3, DPH3, CMSS1, RRM2, UMPS, ADAM28, MROH1, TULP4, ZFHX3, IPO7, UCHL5, MCPH1, TMEM184C, AKIRIN2, ZNF407, FBXW7, SSH1, PLXNC1, INTS7, CHEK1, CTSB, MRPL52, GTSE1, RPS6KC1, TENT5A, ICE2, AFF1, NABP1, UGGT2, DOCK4, NDUFAF4, ATXN1, STAG1, FTO, TARS2, ZNF117, TEX2, ARID1B, BRWD3, SIPA1L3, NUF2, CFLAR, ARHGAP10, RUBCNL, CACYBP, MYO9B, GAMT, ATG4B, ARK2N, FMNL1, AGPAT4, MAST2, SNX19, MSH2, FOXP2, PPP6R3, RREB1, KMT5B, CENATAC, NRGN, BMS1, CREG1, ASPH, TIA1, FAF1, GCLC, RAI14, CHSY3, TIMM10, RNF111, VEGFB, CDK4, POLR1A, SMC6, SIPA1L1, PRIM2, MLLT10, ARL4C, ZNRF2, ARHGAP12, BOLA3
